Source: Rummagene, which extracts columns of genes from supplementary tables. Genes are given as human symbols even where the study used another organism, and not in the table's order.

Genes (34): ABHD16A ACTG1 AMPD2 ARPP19 ATP5MC2 ATP5ME BASP1 BCOR C19orf53 C2orf68 CCDC50 CD68 CD99 FLYWCH2 GRSF1 H1-10 H2AJ HEPACAM2 HNRNPDL HTATSF1 IDI1 MCF2L NONO OTUB1 PHF6 PKDCC PPDPF SERPINF2 SPCS1 SPEG TCF25 WDFY3 XBP1 ZFAND1
Column: media-2.xlsx-Sheet1-EC_cells_3_MDA5_946T_-_Ctrl_vs_poly_I_C_24_h

Genes (213): ACBD3 ADD1 AGPAT1 ALG13 ANXA5 ARAF ARL2 ASCC3 ATP5IF1 ATP5MG ATRNL1 BASP1 BBLN BRI3 BRWD1 BSG C12orf57 C12orf75 C1QL1 C21orf58 CALM3 CASD1 CD47 CD68 CD99 CDK5R2 CFLAR CHD2 CHGB CHLSN CHMP3 CHMP4B CLU COPB2 COX8A CST3 CTSD CUTA DAP DDX17 DMTN DOP1A DRAP1 DYNLL2 DYNLRB1 ECHS1 EEF1G EEF2 EGR1 EID1 EIF1 EIF2S3 EIF3L EIF4EBP2 EMC10 ERLEC1 ERO1A EVA1B FAM222A FAM3C FOS FTH1 FTL FURIN G3BP2 GABARAP GCG GCNT1 GOLM1 GOSR2 GPX4 GRN H1-0 H1-10 H1-2 HAGH HDGF HNRNPA0 HNRNPC HOPX HSP90AA1 HSPA1B HSPA8 HUWE1 IDH1 IFI6 IGFBP5 INS INSM1 ITM2C IWS1 JAZF1 JUN JUND KCTD12 LAMP1 LAMTOR1 LARP1 LGALS3BP LRPAP1 LUC7L2 LUC7L3 MAFB MAGEH1 MAML3 MAP3K4 MAP7D1 MARCHF6 MARCKS MARCKSL1 MBD5 MDK MEAK7 MICAL1 MID1IP1 MIF MPRIP MT-ATP6 MT-CO1 MT-ND3 MT-ND4 MTMR3 MXD4 MYEF2 MYO18A NCOR1 NDUFA10 NEFM NONO NOP53 NPC2 NR2F1 OAS1 OGA OTUD5 PANK3 PCBD1 PCNX2 PCSK1N PFN1 PHYKPL PINK1 PITPNA PKIB PPDPF PPP1R1A PPP1R9B PPP6R1 PRDX2 PREPL PSME4 PSPC1 PTMS PTOV1 RAB13 RABGGTB RBFOX2 REEP5 RHBDD2 RIC3 RIMBP2 RNASEK RNF187 RNH1 RTL8C RTN4RL2 S100A11 S100A6 SCARB1 SEC11C SELENON SENP6 SERTM2 SF3B5 SHC1 SKIC3 SLC16A9 SOX4 SPINT2 SRF SSBP4 SST STK24 STMN2 TBL1XR1 TCEAL8 TCERG1 TIAL1 TLE5 TM9SF3 TMEM33 TMSB10 TMSB4X TRAPPC9 TRIP12 TTC14 TTR TUBB2B UBXN6 UFM1 USF2 VAT1 VIL1 VPS13B VTN WDR26 WSB1 WSB2 YWHAE ZFHX3 ZFP36L2 ZNF160 ZRANB2
Column: media-2.xlsx-Sheet1-EC_cells_3_MDA5_946T_-_Ctrl_vs_poly_I_C_48_h

Genes (118): AGPAT1 AMPD2 ANXA7 ARHGAP35 ARL2 ARMCX3 ARRDC3 ARRDC4 ATP1A1 ATP5IF1 ATP5MC2 ATP6V1A BASP1 BCOR BRD4 BSG C19orf53 C1QL1 C2orf68 CAPNS1 CBFA2T2 CBX6 CD99 CLTB CMTM6 CNPY3 COX8A CST3 CYP51A1 DENND2A DMTN DPH3 DSG2 DYNLRB1 EIF1 EIF2S3 EIF4EBP2 ENPP2 ENSA ERLEC1 ESD FAM32A FDFT1 FH FTH1 FUS GABARAP GNAQ H2AJ HACD3 HMGCR HNRNPH2 HSD17B10 HSP90B1 HSPA1B HTATSF1 INSM1 ITM2B LAPTM4B MACF1 MAL2 MANEAL MAP7D1 MARCKSL1 MCFD2 MCRIP1 MID1IP1 MORF4L2 MPC2 MSMO1 MT-ND5 MXD4 NDUFB9 NOP53 NRAS PARP6 PDHB POLR1D PPDPF PPP1R1A PREPL PRPF8 PTMS PTPRF RAB15 RABGGTB RAE1 RCN1 RMND5A S100A11 SC5D SDC2 SEC24D SENP6 SERPINF2 SLC25A1 SLC25A4 SOX4 STT3A TBL1XR1 TCF25 TM9SF3 TMED5 TMED7 TMEM183A TMSB10 TOLLIP TUBA1B TULP4 TXNIP TXNRD1 UBE2D3 UBE2E2 WDR83OS XBP1 YWHAE ZNF358 ZNF841
Column: media-2.xlsx-Sheet1-EC_cells_3_MDA5_946T_-_Ctrl_vs_CVB3_24_h

Genes (1110): ABAT ABCA1 ABCA3 ABCD3 ABHD13 ACADVL ACAP3 ACE ACIN1 ACSF2 ACSL3 ACTR10 ACTR1B ACVR1 ADAMTS2 ADAR ADGRG1 ADGRL1 ADNP AFF4 AGFG1 AGPAT1 AHR AKAP11 AKIRIN1 ALCAM ALG13 ALPK3 AMPD2 ANAPC5 ANGEL1 ANKFY1 ANKRD10 ANKRD11 ANKRD12 ANKRD28 ANKRD50 ANKS1B ANKS4B ANKZF1 AP3B1 AP3B2 AP5M1 APBB3 APLP1 APOOL APP ARF1 ARF4 ARFGAP1 ARGLU1 ARHGAP35 ARHGAP5 ARID1B ARID3A ARL1 ARL5B ARLN ARMCX2 ARMCX3 ARPP19 ARRDC1 ARRDC3 ARRDC4 ARSA ARVCF ASAH1 ASCL1 ATF4 ATF7IP ATOSA ATP11B ATP1B1 ATP2A2 ATP2A3 ATP2B1 ATP6AP1 ATP6V0B ATP6V1A ATP6V1B2 ATP6V1E1 ATP6V1G1 ATP6V1H ATP9A ATXN2 ATXN7L3B BACE1 BAG5 BAHD1 BAZ2B BBLN BCAP31 BCCIP BCL9L BDP1 BEX4 BHLHE41 BIRC6 BLCAP BMF BMI1 BMPR1A BNIP3L BRD3 BRWD3 BSG BTAF1 BTBD1 BTBD7 BTG1 BUD31 C18orf32 C1GALT1 C1GALT1C1 C1QL1 C21orf58 C3orf38 C5orf24 C6orf62 CACNA1H CADM4 CADPS CALB2 CALM1 CALY CAMK2N1 CAMSAP3 CAND1 CARMIL3 CARNMT1 CASZ1 CBFA2T2 CBFB CBX6 CCDC12 CCDC186 CCDC57 CCDC92 CCNG1 CCNG2 CCNI CCNL1 CCNL2 CCS CCSER2 CD46 CD59 CD63 CD99L2 CDC42BPA CDC42EP3 CDC42SE2 CDK16 CDK5RAP3 CDS2 CEBPG CELF2 CELF3 CENATAC CEP164 CEP350 CERT1 CFL1 CFL2 CGN CHCHD2 CHD9 CHGA CHGB CHMP1B CHPF2 CIC CIRBP CISD1 CKB CLDN12 CLDN7 CLINT1 CLK1 CLN6 CLN8 CLSTN3 CLTB CMTM4 CMTM6 CMTR2 CNBP CNGA4 COPE COPG1 COX20 CPD CPEB2 CPEB4 CPNE1 CPNE3 CRCP CREB3L2 CREBRF CREBZF CRIPT CRK CRKL CRMP1 CRYBA2 CSNK1G1 CST3 CSTF2T CUL3 CUL4B CYB5R3 CYBC1 CYP51A1 CYSTM1 DACH1 DAG1 DALRD3 DAP DBN1 DBNL DCAF8 DCTN1 DCUN1D3 DDR1 DDX1 DDX17 DDX3X DDX5 DDX6 DEGS1 DENND4B DENND4C DGKH DHX36 DHX9 DICER1 DIPK2A DISP3 DMTF1 DMTN DMXL1 DNAJA1 DNAJA2 DNAJC10 DNAJC3 DNM2 DNTTIP2 DOCK6 DPH3 DR1 DRAP1 DSG2 DST DSTN DUSP15 DVL2 DVL3 DYNC2I1 DYNLL2 DYNLRB1 DYRK1A DYRK2 EDEM3 EEF1A2 EEF1G EGR1 EHMT1 EID1 EIF1 EIF1B EIF2AK2 EIF2S3 EIF3J EIF4A1 EIF4G2 ELAPOR1 ELF1 ELF2 ELF3 ELK4 ELMO1 ELOVL5 EMC10 EMC7 ENO2 ENOPH1 EP300 EPB41L1 EPB41L3 EPHX1 EPHX2 ERO1A ERRFI1 ESD EVL EXOC4 EXOC8 EXT1 F10 FAM168B FAM193B FAM199X FAM234A FAM32A FAM3C FAM50A FAR1 FASTK FASTKD5 FBLN7 FBRSL1 FBXL3 FBXO11 FBXO30 FBXW4 FCGRT FDFT1 FEM1B FEM1C FH FKBP10 FLCN FLYWCH2 FMR1 FNDC3B FNTA FOXO3 FOXP1 FOXP4 FSD1L FTH1 FXR2 FXYD6 FZD3 FZR1 GAA GABRB3 GALNS GCG GCNT2 GDF15 GFPT1 GID8 GINM1 GIPC1 GLI4 GLIS3 GLYCTK GMFB GNA13 GNAI1 GNAI3 GNAO1 GNAQ GNB1 GNB2 GNG10 GNG2 GNL3L GOLGA2 GOLGA3 GOLGA8B GOLM1 GOLM2 GP1BB GPBP1 GPC1 GPI GPRC5C GPRIN3 GPX4 GRIPAP1 GRK2 GRN GSE1 GSK3B GSPT2 GSTM3 GTF3C1 GTF3C6 H1-0 H1-10 H1-2 H2AJ HACD2 HACD3 HACL2 HAPSTR1 HBP1 HBS1L HDAC1 HDAC10 HDLBP HELZ HEXIM1 HGSNAT HID1 HIP1R HMGCR HMGCS1 HNRNPA0 HNRNPA2B1 HNRNPD HNRNPH2 HNRNPK HNRNPU HNRNPUL1 HOOK1 HOPX HS6ST3 HSD17B14 HSP90AA1 HSP90B1 HSPA1B HSPA4L HSPA9 HSPD1 HTATSF1 IARS2 ID2 IDH2 IER2 IFI6 IGFBP2 IGFBP5 IGSF1 IKBKB IKBKG IKZF5 INO80D INPPL1 INSIG1 INTS3 IPO9 IQSEC1 IRF2BP2 IRF2BPL IRF3 IRF6 ISG20L2 ITCH ITM2B ITM2C ITPKC JUN JUNB JUND KAT2A KAT6A KBTBD2 KCNH6 KCNJ6 KCNK17 KCTD12 KDELR1 KIAA0586 KIAA1958 KIF1B KIF3A KIF3C KIF5C KIFC2 KLC1 KLF10 KLF12 KLF6 KLHL15 KLHL24 KMT2A KMT2C KMT2E KMT5B KPNA1 KPNA3 KPNA6 KRABD2 KXD1 LAMP2 LAMTOR4 LAPTM4B LARP4 LATS1 LDLR LEMD2 LENG8 LEPROTL1 LIG4 LIN7C LLGL2 LMAN2 LMBRD1 LMX1A LMX1B LNX2 LPCAT1 LPGAT1 LRCH2 LRIG1 LRPAP1 LRPPRC LRRC58 LRRC8D LRRN2 LSAMP LTAP1 LUC7L LUC7L2 LUC7L3 LYSMD3 MAB21L4 MACF1 MAF MAGED1 MAL2 MAN1A1 MANEAL MANF MAP1B MAP1LC3B MAP2K2 MAP3K12 MAP3K13 MAP3K2 MAP4K4 MAP7 MAP7D1 MAPK10 MAPK1IP1L MAPK6 MAPKAPK2 MAPRE3 MAT2A MBOAT2 MCF2L MCFD2 MCL1 MCRIP1 MDM2 MDM4 MED13 MED25 METAP2 MEX3C MFAP4 MICOS10 MIER3 MINDY2 MKLN1 MKNK2 MLYCD MMP24OS MOAP1 MOB1B MORF4L2 MOV10 MPC1 MPC2 MSANTD4 MSL2 MSMO1 MTCL3 MTERF2 MTFR1L MTMR4 MTPAP MTSS1 MXD1 MYEF2 MYO18A NALF2 NAV1 NBEA NBEAL1 NCAM1 NCKAP1 NCOR2 NCSTN NDUFA2 NDUFA5 NDUFAB1 NDUFAF8 NDUFS1 NDUFV1 NECTIN1 NELFCD NEUROD1 NF1 NFASC NFAT5 NFATC3 NFE2L2 NFKBIA NHERF1 NINL NIPA1 NKX2-2 NKX6-1 NLK NME3 NMT1 NOP53 NR1D1 NR1D2 NR3C1 NRAS NRIP1 NSMCE3 NUCB1 NUCKS1 NUDC NUFIP2 NUMA1 NUS1 OBSL1 OCIAD1 OCLN ODC1 OFD1 OGA OGFR ONECUT2 OS9 OTUD4 OTULIN P4HTM PAFAH1B2 PALM2AKAP2 PANK3 PAWR PAX4 PBDC1 PBX1 PBX2 PBXIP1 PCBD1 PCDH1 PCDHB2 PCED1A PCGF3 PCLO PCMTD1 PCNT PCNX1 PCSK1 PCSK2 PDE3B PDHB PDP2 PDZD8 PEBP1 PERP PEX13 PFDN2 PGRMC2 PHF10 PHF2 PIGM PIK3R3 PILRB PITRM1 PLA2G12A PLAGL1 PLAGL2 PLD3 PLEKHA1 PLEKHA6 PLEKHB2 PLEKHF2 PLEKHG3 PLS3 PLXNB2 PMVK PNISR PNMA1 PNN PNRC1 PNRC2 POFUT2 POGZ POLM POLR2B POLR2H PPM1A PPP1R10 PPP1R15A PPP1R15B PPP1R1A PPP1R3B PPP2R2A PPP2R5E PPP3R1 PPP6C PREPL PRKACA PRNP PROC PROX1 PRRC2A PRTG PRUNE2 PRXL2A PSAP PSD PSD3 PSMC2 PSMD10 PSMD3 PSME4 PTEN PTGES2 PTMS PTPN12 PTPN3 PTPN6 PTPRN PTPRN2 PTPRS PTTG1IP PURB QDPR QPCT QPRT QTRT1 R3HDM2 R3HDM4 RAB10 RAB11A RAB11FIP1 RAB11FIP2 RAB14 RAB18 RAB33B RAB3IP RAB5A RABGGTB RABL6 RAD23A RALGPS1 RALGPS2 RAP2C RBAK RBBP7 RBM12 RBM12B RBM15B RBM23 RBMX RC3H1 RCAN3 RCN1 REPS1 RGMA RGMB RGS4 RHOB RHOU RICTOR RIMBP2 RLIM RMND5A RNF103 RNF113A RNF139 RNF150 RNF169 RO60 ROBO1 ROCK2 RORA RRAGD RSRP1 RTN4RL2 RUSF1 RYBP S100A10 S100A11 S100A13 S100A6 SALL1 SAMD8 SAP18 SAR1B SAT2 SBNO1 SC5D SCAMP5 SCARA3 SCARB1 SCARB2 SCCPDH SCFD1 SCG3 SCG5 SCGN SCN3A SCN3B SCRIB SDF4 SDK2 SDR39U1 SECISBP2 SELENOH SEMA6A SEPTIN5 SERINC1 SERINC2 SERPINF2 SERTAD2 SESN1 SESN3 SESTD1 SETD1B SEZ6 SEZ6L SEZ6L2 SF3B5 SFT2D2 SGCB SGCD SH3GLB1 SH3GLB2 SH3RF1 SHC2 SHISA5 SHTN1 SIAH1 SIL1 SIM1 SKIL SLAIN2 SLBP SLC18A1 SLC20A1 SLC22A17 SLC25A28 SLC25A4 SLC25A44 SLC29A4 SLC30A8 SLC35B1 SLC35G2 SLC35H1 SLC37A4 SLC38A10 SLC38A2 SLC39A9 SLC3A2 SLC43A2 SLC44A2 SLC5A9 SLC6A6 SLCO3A1 SMAD5 SMAD7 SMARCA5 SMCR8 SMIM10L1 SMIM15 SMOC1 SMS SNAPC3 SND1 SNRPN SNTG1 SNU13 SNX3 SNX6 SOAT1 SOCS4 SOCS5 SOCS6 SON SOS1 SOX5 SP1 SP3 SPACA6 SPEN SPG7 SPINT2 SPPL2A SPPL2B SPTBN2 SPTBN4 SPTY2D1 SQSTM1 SREBF2 SRP72 SRP9 SRPRA SRSF3 SRSF8 SS18L1 SSR2 SST STAT3 STAU1 STBD1 STK25 STK32A STMN2 STMP1 STT3A STT3B SUGP2 SUMF2 SV2A SYNJ2BP SYP SYT13 SYT14 SYT4 TAB2 TAB3 TACC2 TADA2B TAF13 TAF7 TAOK1 TBC1D15 TBC1D9B TBCC TBL1X TBL1XR1 TCEAL1 TCEAL4 TCEAL9 TENT5A THBS3 THOC2 TIA1 TIMCC TIMP1 TIPARP TLK1 TM7SF2 TM9SF3 TMED5 TMED7 TMEM106B TMEM130 TMEM167A TMEM175 TMEM181 TMEM183A TMEM33 TMEM37 TMEM50A TMEM59 TMPRSS6 TMSB10 TNIK TNPO2 TOB1 TOGARAM2 TOLLIP TOMM70 TOPORS TP53INP1 TPD52 TPGS1 TPH1 TPPP TPST1 TRAK1 TRAM1 TRAPPC3 TRAPPC8 TRAPPC9 TRIM13 TRIM14 TRIM26 TRIM27 TRIM8 TRPM4 TRPS1 TRPT1 TSC22D1 TSC22D2 TSLIG2 TSPAN13 TSPYL1 TTC14 TTC21B TTC8 TTLL3 TTYH3 TUFT1 TXNDC12 TXNIP TXNRD1 UBAP2L UBB UBE2B UBE2D3 UBE2J1 UBE2Q2 UBE3A UBL3 UBN2 UBQLN2 UBR5 UBTD2 UBXN6 UCHL1 UCP2 UFC1 UFM1 UGDH UHMK1 UNC119B UNC5A UNK UQCR10 USF2 USF3 USP24 USP47 USP53 USP9X UTP23 UTP3 UVSSA VAC14 VAMP2 VAMP3 VAMP8 VAPA VCPIP1 VEGFB VEZF1 VIL1 VIM VMP1 VPS13A VPS13C VPS52 VPS54 VPS8 VWA5B2 WASHC4 WASL WDR13 WDR26 WDR74 WEE1 WIZ WNK3 XIAP XPO1 YIPF3 YIPF4 YOD1 YPEL2 YPEL5 YTHDF2 YTHDF3 YWHAE ZBTB1 ZBTB10 ZBTB18 ZBTB2 ZBTB33 ZBTB34 ZBTB4 ZBTB48 ZC3HAV1 ZCCHC3 ZDHHC17 ZFAND2B ZFP36 ZFP36L2 ZFP91 ZGPAT ZKSCAN1 ZKSCAN8 ZMAT2 ZMYM2 ZMYM3 ZMYM5 ZMYND8 ZNF121 ZNF133 ZNF146 ZNF148 ZNF24 ZNF260 ZNF281 ZNF362 ZNF44 ZNF507 ZNF512B ZNF516 ZNF561 ZNF562 ZNF573 ZNF625 ZNF644 ZNF664 ZNF708 ZNF709 ZNF713 ZNF76 ZNF768 ZNF783 ZNF791 ZNF805 ZNF830 ZSCAN18 ZSCAN29
Column: media-2.xlsx-Sheet1-EC_cells_3_MDA5_946T_-_Ctrl_vs_CVB3_48_h

Genes (57): ADAR APOL2 APOL6 B2M BST2 CMPK2 DDX60 DDX60L DTX3L EEF2 EIF2AK2 EPCAM EPSTI1 HELZ2 HERC5 HERC6 IFI30 IFI35 IFI44 IFI6 IFIH1 IFIT1 IFIT3 IFIT5 IFITM3 IRF9 ISG15 LAP3 LGALS3BP LY6E MOV10 MX1 OAS1 OAS3 PARP10 PARP12 PARP14 PARP9 PLSCR1 PPM1K PRKD2 PSMB8 PSME1 RIGI RNF213 RSAD2 SCARB2 SHFL SP100 SP110 STAT1 TAP1 TAP2 TRIM14 UBE2L6 USF2 USP18
Column: media-2.xlsx-Sheet1-Stressed_EC_cells_1_MDA5_946T_-_Ctrl_vs_IFNa_24_h

Genes (45): ACTG1 ADAR APOL2 APOL6 B2M BST2 CMPK2 DDX60 DDX60L DTX3L EEF2 EIF2AK2 EPSTI1 HELZ2 HERC5 HERC6 IFI6 IFIH1 IFIT1 IFIT3 IFIT5 IRF9 ISG15 LGALS3BP LY6E MAGED1 MX1 OAS1 OAS3 PARP12 PARP14 PARP9 PPM1K PSMB8 RIGI RNF213 RSAD2 SERPING1 SP100 SP110 STAT1 TAP1 TAP2 UBE2L6 USP18
Column: media-2.xlsx-Sheet1-Stressed_EC_cells_1_MDA5_946T_-_Ctrl_vs_IFNa_48_h

Genes (23): B2M BST2 CMPK2 DTX3L EPSTI1 IFI6 IFIH1 IFIT1 IFIT3 ISG15 LY6E MX1 OAS1 OAS3 PARP9 RIGI RSAD2 SHFL STAT1 TAP1 TAP2 UBE2L6 USP18
Column: media-2.xlsx-Sheet1-Stressed_EC_cells_2_MDA5_946T_-_Ctrl_vs_IFNa_24_h

Genes (26): APOL6 B2M BST2 CMPK2 EIF2AK2 EPSTI1 IFI35 IFI6 IFIH1 IFIT1 IFIT3 ISG15 LY6E MX1 OAS1 PARP14 PARP9 RIGI RSAD2 SP110 SRP9 STAT1 TAP1 TAP2 UBE2L6 USP18
Column: media-2.xlsx-Sheet1-Stressed_EC_cells_2_MDA5_946T_-_Ctrl_vs_IFNa_48_h

Genes (52): AQP10 ARRDC3 ATP6AP1 BCKDHA BMP8B BSG BTG2 C1QL1 CD63 CHGB CPNE4 CST3 DGAT2 EGR1 FN1 FOS GAA GLA GM2A GPX4 GULP1 HPS1 HPS3 IER2 IGFBP2 IL17RC LAMTOR1 LRPAP1 MTUS1 NCSTN NR4A1 NR4A3 NUCKS1 NUDT14 P4HA2 PAFAH1B3 PCSK1N PIGT PKIB PLEKHF2 PPIC PTTG1IP R3HDM2 RBM23 RRBP1 SLC10A3 SP110 SPINT2 ST14 TBC1D16 TMEM219 XIAP
Column: media-2.xlsx-Sheet1-Stressed_EC_cells_2_MDA5_946T_-_Ctrl_vs_CVB3_24_h

Genes (160): ABCB8 ABHD12 ACTB ADK AFF2 AMOTL1 APOA1 APP ARRDC3 ARSA ATG10 BCKDHA BDH2 BSG C11orf71 C1QL1 C6orf89 CACFD1 CCDC90B CCNI CD63 CDH1 CERCAM CHGB CHID1 CHRAC1 COMMD3 COMMD4 COPE CORO1C CPE CRADD CRELD2 CRKL CST3 DAPK1 DAZAP2 DCAF8 DHRS12 DIAPH2 DPH6 DYNLRB1 EGR2 ELAPOR1 ELOB EMC10 EOLA1 F10 FAM114A1 FAM234A FASTK FBLN7 FBXO2 FLYWCH2 FN1 FN3KRP FOXP1 FXYD6 GAP43 GFRA3 GLMP GM2A GPR141 GPX4 GRIK2 GRN H2AJ HEXB HTATIP2 HYAL2 IFT88 IFTAP IMMP2L KIAA0319L LAMB3 LMF1 LRP10 LRP4 LRPAP1 LRRC20 MAN2B2 MAP3K15 MBOAT7 MFGE8 MGMT MMP24OS NDEL1 NDUFV1 NFATC4 NLGN1 NMNAT2 NPNT NR4A1 NR4A2 NR4A3 NRXN3 NUDT5 ODC1 OGFOD3 OLFM2 OS9 OXTR P4HA2 PARM1 PCDH1 PCSK1N PDIA3 PEF1 PEX1 PEX14 PGAM1 PHF11 PIGH PLEKHF2 POGLUT1 PRCP PRG4 PSAP PSMB3 PTGR1 PTPRK PTPRN R3HDM2 RTN3 SAMD3 SAYSD1 SEMA3C SEMA5A SEMA6A SERPINE2 SGCD SGPP2 SLC1A4 SLC35H1 SLC38A4 SLC44A2 SLC6A17 SLC7A5 SNAP47 SNRPN SPINT2 STMN2 SUCLG1 TBC1D31 TCN2 TCTA THNSL2 TMEM219 TPST2 TRIP6 TSEN2 TSPAN33 TSPO TTC14 UACA UQCR11 VASP ZFP36L2 ZFP62 ZNF625
Column: media-2.xlsx-Sheet1-Stressed_EC_cells_2_MDA5_946T_-_Ctrl_vs_CVB3_48_h

Genes (491): ABHD12 ABHD16A ACACA ACP2 ACTG1 ACVR1C ADAR ADGRL1 ADSL AGO2 AGPAT5 AGRN AHCY AHDC1 AKT3 ALKBH5 AMIGO2 ANKFY1 ANKH ANKRD17 ANXA6 AP1M1 AP2A1 AP3B1 APEH APLP1 APMAP APOL2 APOL6 ARFGEF3 ARL3 ARRDC3 ASXL1 ATP1B1 ATP5F1A ATP5F1D ATP6V0C ATRNL1 ATXN2 AURKAIP1 AZI2 B2M BAG1 BAG6 BCOR BET1L BICDL1 BLMH BLOC1S1 BMF BRD10 BRD2 BRPF3 BRWD3 BST2 C19orf12 C1QL1 C1orf122 C2orf68 CADPS CALD1 CAMLG CARM1 CBLN1 CBX5 CCDC124 CCDC28B CD59 CD63 CD68 CDC42BPB CDC50A CDCP1 CDKN1C CEACAM1 CEBPZOS CFL1 CHMP2A CHMP5 CIRBP CLCN3 CLCN7 CLIP3 CLTA CLTB CMPK2 CMTM4 CMTR1 CNBP CNP COL4A5 COMMD6 COPB1 COPG2 CPQ CREBL2 CRMP1 CTSL DCX DDB1 DDR1 DDX60 DDX60L DEDD DENND2A DHRS2 DHRS7 DIDO1 DLG1 DMAP1 DNAJA1 DNPEP DPYSL2 DSTN DTX3L DYNC1H1 DYNLT1 E2F4 ECE1 EEF1G EEF2 EIF2AK2 EIF3B EIF3L EIF4G3 ELF1 ELF2 ELK4 EMC10 ENO1 ENSA ENY2 EPB41L1 EPCAM EPSTI1 ERBB3 ERC1 FAM120AOS FAM20B FASTK FBRSL1 FBXO9 FBXW5 FDFT1 FIBP FLYWCH2 FNIP2 FSTL5 FUBP3 GABARAP GABRB3 GC GCHFR GNAQ GNAZ GOLGA3 GOSR2 GPC1 GPI GPR107 GPR173 GRINA GSPT2 GTPBP1 GTPBP2 GTPBP6 H1-0 H3-3A HBS1L HCFC1R1 HDAC1 HELZ2 HERC2 HERC5 HERC6 HEXA HIRA HM13 HNRNPAB HNRNPH2 HNRNPUL1 HSD17B14 HSP90B1 HSPA1B HSPA2 HSPD1 HTRA1 IFI27 IFI30 IFI35 IFI44 IFI44L IFI6 IFIH1 IFIT1 IFIT3 IFIT5 IFITM3 INTS3 IP6K1 IRF9 IRGQ ISG15 ITGAV ITM2B JAM3 JUNB KALRN KCNMA1 KDM3B KHSRP KIF3C KIF5C KLHDC10 KLHDC3 LAP3 LAPTM4A LATS1 LEMD2 LGALS3BP LGMN LIPA LRCH2 LRIG3 LRP3 LRRN2 LSM4 LY6E MANF MAP1B MAP1LC3A MAP2 MAP2K2 MAP6 MAPK8IP1 MAST3 MAVS MAX MCRIP1 MDK MED25 METRN METTL9 MICAL1 MIGA1 MLLT6 MMP24OS MOCS2 MOGS MOV10 MT-ATP6 MT-CO3 MT-CYB MT-ND3 MT-ND4 MT-ND5 MTA1 MTFR1L MTMR3 MUC3A MVB12B MX1 MYD88 MYG1 N4BP1 NAPA NBEA NCS1 NCSTN NDUFA11 NDUFA13 NDUFAF8 NDUFB10 NDUFB8 NDUFC2 NEK7 NETO1 NFE2L2 NKX2-2 NPDC1 NPEPPS NR3C1 NRXN1 NSA2 NSD1 NSMF NT5C3A NUCB2 NUDT3 NUTF2 OAS1 OAS3 OCLN OGFR PALM2AKAP2 PAPSS2 PARP12 PARP14 PARP9 PCBD1 PCDHA4 PCED1A PDHX PDIA3 PDIA6 PDXK PEG10 PHF12 PHPT1 PIN1 PKN1 PLA2G12A PLAGL1 PLCG1 PLSCR1 PML PMPCB PMVK PNPLA7 PNRC1 PPM1K PPP1R7 PPP2R3B PPP4R3A PRKACA PRKAR2A PRKD2 PRPF3 PRR12 PRRC2A PSD3 PSMB8 PSME1 PTPRS PTPRT QARS1 RAB15 RAB3B RAB3C RAB8A RABAC1 RABGAP1L RACK1 RALGDS RANBP9 RAVER1 REEP2 REEP5 RELL1 RETREG2 RFX3 RGL2 RGMA RGS4 RHOA RHOC RIGI RLIM RNASE4 RNF19B RNF213 RNH1 RSAD2 RUNDC3A S100A6 SAMHD1 SAT1 SC5D SCAF1 SCAMP2 SCARB2 SDR39U1 SEC24D SECISBP2 SESN3 SESTD1 SGSM3 SH3BGRL2 SH3BGRL3 SH3GLB1 SH3GLB2 SHC1 SHFL SHISA5 SIAH1 SLC12A7 SLC18A1 SLC25A3 SLC25A39 SLC35F5 SMAD3 SMAD5 SMIM32 SMIM7 SNRPN SOAT1 SOS2 SP100 SP110 SPATS2L SPTBN1 SRA1 SRCAP SRP54 SSRP1 ST6GAL1 STAT1 STAT2 STAT3 STIM1 STMN2 STRAP SYAP1 SYT13 TAP1 TAP2 TAPBP TBC1D15 TBL1X TBL1XR1 TDRD7 TENT5A TGFBR1 TIMM13 TLE1 TLK1 TMBIM1 TMEM245 TMEM50A TMEM59 TMEM63C TMSB10 TOMM20 TOMM34 TOMM7 TP53BP1 TRIM14 TRIM25 TRIM26 TRRAP TTC17 TTC3 TUBB2B TUBGCP2 TUT4 TXNDC11 TXNDC5 TXNIP TXNRD1 UBA52 UBA6 UBE2L6 UBE2O UBL3 UBXN1 UNC13A UNC13B UNC93B1 UQCRB USF2 USP18 USP25 VAMP8 VARS1 VAT1 VIM VMA22 VPS26B VPS28 VPS53 VPS54 VWA1 WASL WDFY1 WDFY3 WDR83OS XAB2 XIAP XKR7 XRN1 YBX1 YY1AP1 ZC3HAV1 ZDHHC2 ZFHX3 ZFTA ZNF362 ZNF410 ZNF580 ZNHIT1 ZNRF2
Column: media-2.xlsx-Sheet1-Endocrine_progenitors_MDA5_946T_-_Ctrl_vs_IFNa_24_h

Genes (583): AAGAB ABHD12 ABI2 ABL1 ACE ACP2 ACTB ACTG1 ACVR1B ACYP2 ADA2 ADAR ADSL AGAP1 AGO2 AGRN AHCY AHCYL1 AIFM1 AKAP11 ALDH9A1 AMPD2 ANAPC16 ANK2 ANKFY1 ANKH ANKS1B AP2A1 AP2M1 APC APOL2 APOL6 APPL1 ARFGEF2 ARHGEF12 ARID3B ARID4B ARL15 ARL3 ARL6IP5 ARPC2 ARPP19 ASB1 ATOSA ATP11B ATP2A2 ATP2B4 ATP5F1D ATP5ME ATP6V0A1 ATP6V1A ATP6V1E1 ATP6V1H ATP9A ATP9B ATXN2 B2M B9D1 BAG1 BAHD1 BCAR3 BCL9L BET1L BIRC6 BLOC1S1 BRD7 BRPF3 BRWD3 BSN BST2 BTBD1 C19orf53 C21orf58 CALB2 CALD1 CALM1 CANX CARM1 CBLN1 CBX5 CCNI CCT6A CD24 CD74 CDKAL1 CEACAM1 CEBPG CFAP298 CGN CHD3 CHD6 CHM CHMP2A CHMP5 CIRBP CLASRP CLCN3 CLCN7 CLDN7 CLIP3 CLU CMPK2 CMTM4 CNP COL5A2 COX17 COX4I1 COX7A2 COX7A2L CPD CPNE3 CREBBP CSTB CTSL CUL3 DACH2 DCTN1 DCTN3 DCX DDB1 DDIT3 DDX60 DDX60L DHRS2 DHRSX DHX15 DHX9 DNAJA1 DNAJA3 DNAJC5 DNPEP DPYSL2 DST DSTN DTX3L DUS1L ECE1 ECHS1 ECI2 EEF1G EEF2 EGR1 EID1 EIF1 EIF2AK2 EIF2S3 EIF3B EIF3L EIF4A2 EIF4B EIF4E2 EIF4G2 ELAPOR2 ELAVL4 ELL2 ELOB ELOVL5 ENSA ENTPD6 EPN1 EPSTI1 ESD ESYT2 EVI5 EXOC6B FAM120A FAM222A FAM3C FASN FDFT1 FER FGF13 FGF14 FGFR4 FLCN FLNB FLYWCH2 FNBP1L FNBP4 FOS FSTL5 FUBP3 GABRB3 GBA1 GC GCHFR GDF11 GDF15 GDI1 GFPT1 GHITM GINM1 GLA GLIS3 GNAQ GNG10 GNG2 GNL3L GOLGA3 GOLM2 GPC1 GPHN GRK3 GRN GRSF1 GSK3A GSK3B GSTA4 GSTM3 GTF3C6 GTPBP1 GTPBP2 GUSB GYG2 H1-0 HBS1L HDAC8 HELZ2 HEPACAM2 HERC2 HERC6 HERPUD1 HIRA HMGCR HMGCS1 HNRNPUL1 HOOK3 HS2ST1 HSBP1 HSPA1B HSPA2 HSPH1 HTRA1 HUWE1 IDI1 IFI30 IFI35 IFI44 IFI6 IFIH1 IFIT1 IFIT3 IFIT5 IGF1R INS IREB2 IRF9 IRGQ ISCU ISG15 IST1 ITPR3 JUN KCNMA1 KCTD12 KDELR1 KDM6A KEAP1 KIF3A KIF5C KLHDC10 KLHDC3 KLHDC8B KPNA6 LAMB1 LAMTOR2 LAPTM4B LGALS3BP LGMN LMO4 LPGAT1 LRATD2 LRP1 LRP3 LRPAP1 LRRC47 LRRN2 LY6E MAF MAGED1 MAN2A1 MAP1B MAP1LC3A MAP2 MAP3K12 MAP3K4 MAPK4 MARCHF6 MAST3 MAX MCRIP1 MDK MEST METRN MGST3 MIA2 MICOS10 MLLT6 MNX1 MORC2 MOV10 MPC2 MSI2 MSN MT-ATP6 MT-CYB MT-ND3 MT-ND4L MT-ND5 MTA1 MTCH1 MTCL2 MTMR1 MUC3A MX1 MYD88 MYG1 MYH14 MYO1D N4BP1 NACC1 NAPA NBEA NDUFA13 NDUFA2 NDUFB5 NDUFB7 NDUFB8 NDUFC2 NDUFS1 NDUFV2 NECTIN3 NEDD8 NEMF NETO1 NEURL1 NOL4 NOP53 NRAS NRDC NRXN1 NSD1 NSMF NUCB2 NUDCD3 NUDT3 NUFIP2 OAS1 OAS3 OFD1 OGA OGFR OXA1L PAM PANK3 PAPSS2 PARP12 PARP14 PARP9 PBXIP1 PCDH1 PCMTD1 PCNT PCNX2 PCSK2 PDGFA PDIA6 PDZD8 PEBP1 PEG10 PERP PHF1 PHF10 PHPT1 PITPNA PITPNM1 PLA2G12A PLCB4 PLEKHA5 PLEKHG6 PLEKHM2 PLPP5 PLSCR1 PLXNC1 PML PNPLA7 PNRC1 POLDIP3 POLR2L PPM1A PPM1K PPP1R37 PRDX6 PREPL PRKAR1A PRKAR2A PRKD2 PRP4K PSD PSMB5 PSMB8 PSME1 PTPRD PTPRS PTPRT PUM2 PYGB QARS1 RAB21 RAB25 RAB3B RAB4A RAB8A RABAC1 RABGAP1 RABGGTB RACK1 RAVER1 RBM23 RBM3 RBM4 RBM5 RCAN2 RFX3 RGL2 RGL3 RGMA RHOA RIGI RNASE4 RNF130 RNF19B RNF213 ROCK1 RPRD1A RSAD2 RUNDC3A S100A13 S100A6 SAMHD1 SARAF SAT1 SCAMP2 SCCPDH SDC2 SDC4 SDR39U1 SEC11A SERBP1 SESTD1 SFT2D2 SGCB SGCD SGPL1 SGPP2 SGSM3 SH3GLB1 SHB SHFL SHISA5 SHTN1 SLC12A7 SLC16A9 SLC18A1 SLC25A3 SLC26A11 SLC35B1 SLC39A6 SLC6A6 SLC9D1 SMAD3 SMARCD2 SMG5 SMIM10L1 SMIM32 SMIM7 SNRPN SNX14 SOS2 SP100 SP110 SPATS2L SPCS1 SPECC1L SPEN SREBF2 SRP72 SRP9 SRSF5 SRSF9 ST18 STAT1 STAT2 STAT6 STK39 STMN2 STRAP SVBP SYNGAP1 SYNRG SYT13 SYT17 TACC1 TAP1 TAP2 TAPBP TASOR TCEAL1 TDRD7 TENM1 TEX2 THRAP3 TIMM13 TMCO1 TMEM130 TMEM132A TMEM14A TMEM167A TMEM181 TMEM185A TMEM219 TMEM245 TMEM63C TMOD2 TMSB4X TNRC6B TOM1L1 TOMM20 TOMM7 TRIM14 TRIM25 TRIM56 TSHZ1 TSHZ2 TSPAN3 TSPAN7 TSPYL1 TTC3 TUBA1B TUBGCP2 TXNIP UBA52 UBE2L6 UBE3C UBE4A UCP2 UFM1 UNC119B UNC50 UQCRB USP12 USP18 USP25 USP3 USP48 USP9X VAMP8 VIM VPS26C VPS36 VPS52 VPS53 VPS72 WASL WDFY1 WDFY3 WDR13 WDR83OS WIZ WNT4 XBP1 YBX1 ZBED1 ZC3H15 ZC3HAV1 ZFP36L2 ZFR ZMYND11 ZNF592 ZNF608 ZNF687 ZNF703 ZNHIT1
Column: media-2.xlsx-Sheet1-Endocrine_progenitors_MDA5_946T_-_Ctrl_vs_IFNa_48_h

Genes (89): ABHD16A ACTG1 ACVR1B AKAP11 AMPD2 ANKFY1 ANKH AP1B1 APH1A ARHGEF12 ARMCX2 ARPP19 ATP5ME ATP6V1G1 BCOR C19orf53 C2orf68 CALD1 CARHSP1 CD81 CDC5L CIC CNPY3 COX20 DDX17 DHRS7 DNAJC5 EGR1 EIF3B EIF4B ENY2 FBXO9 FLYWCH2 FNIP2 GAD2 GRSF1 H1-10 HEPACAM2 HEXB HS2ST1 IDI1 ISCU ITM2B JUN LATS1 MAP7 MARCHF9 MBOAT7 MED25 MLLT3 MMP24OS MT-CO2 NAA60 NDUFC2 NIPBL NUTF2 OTUB1 PCDHA4 PDZD8 PHF10 PJA1 PNPLA2 PPDPF PRDX6 PRR12 PRRC2B PTPA PYGB RBM3 RERE RNASE4 SCARB1 SERPINF2 SH3BGRL3 SH3GLB1 SLC17A6 SLC35B1 SLC3A2 SOCS6 SPCS1 SRP9 SUB1 TACC2 TXNDC11 UBA52 WIPF2 XBP1 YIPF5 ZFAND1
Column: media-2.xlsx-Sheet1-Endocrine_progenitors_MDA5_946T_-_Ctrl_vs_poly_I_C_24_h

Genes (225): ACVR1B ACYP2 ADSL AIFM1 AIG1 AKAP8L AP2M1 AP3B2 APC ARFGEF2 ARHGAP6 ARID5B ARL15 ASAH1 ATP6AP2 ATP6V1E1 BCR BIRC6 BMI1 BTG2 C21orf58 CDC16 CDC37 CFL1 CHMP4A CLASRP CLK1 CLTB CMTM4 CMTM6 CNOT12 CNP CRTC2 DDX17 DENND2B DGUOK DHCR24 DHRSX DMAP1 DNAJA1 DNAJC3 DNAJC5 DUSP1 ECHS1 EGR1 EIF1 EIF2S3 EIF4E2 ELAVL4 EPSTI1 FADS2 FAM168B FAM222A FBRSL1 FKBP1B FOS GAK GCG GCNT1 GHITM GLA GLIS3 GNAI1 GNL1 GOLM2 GOSR2 GPR107 GPR173 GTF2A2 GTF3C3 HNRNPC HSP90B1 HSPA1B HTRA1 HUWE1 HYAL2 ID2 IDUA IFI6 IFIT1 IFT57 INS IP6K2 IREB2 IRF9 ISCU ISG15 ITGAV ITM2B ITPKC ITPR3 IVNS1ABP IWS1 KCNJ6 KCTD12 KDM4B KHNYN KIAA0586 KLHDC10 LAMB1 LAMP2 LAPTM4A LEPROTL1 LIPA LRP1 LSM14A LY6E MAF MAFB MAGEH1 MAP1LC3A MAP1LC3B MAP3K12 MAP3K4 MAP9 MARCKSL1 MED13 MICAL1 MLLT6 MNX1 MOGS MPRIP MT-ATP6 MTA1 MYH14 NAT14 NDUFA11 NDUFV2 NECTIN3 NEMF NFAT5 NLRP2 NR2C2 NR2F6 NYNRIN OAS1 PARP9 PHACTR4 PITPNA PJA1 PLEKHA1 PNPLA7 PPM1A PPP6C PPT1 PRDX6 PREPL PRKACB PRP4K R3HDM4 RAB21 RAB8A RALGDS RBM42 RC3H2 RDH11 REEP5 RGL2 RGL3 RGP1 RNASE4 RNF220 ROCK1 RPRD1A RPTOR RRAGD SAMD12 SCARB1 SCCPDH SEC24D SECISBP2 SERPINF2 SETBP1 SH3GLB1 SH3PXD2A SHC1 SLC16A12 SLC16A9 SLC35B1 SLC6A6 SLCO3A1 SMIM7 SNRPN SNX13 SOS2 SRA1 SREBF2 SRP9 SST ST18 STAT1 STRN4 SYT17 SYT4 TARBP1 TASOR TBC1D16 TBL1XR1 TENM1 TMEM183A TNRC6A TNRC6B TOM1L1 TP53INP1 TPGS1 TRIM8 TSHZ2 TXNDC11 UBA52 UBE2L6 UBE4A UCKL1 UFM1 USP18 VHL VPS41 VPS53 VPS54 WASL WDR46 YIF1A ZBED1 ZFHX3 ZMYND8 ZNF703
Column: media-2.xlsx-Sheet1-Endocrine_progenitors_MDA5_946T_-_Ctrl_vs_poly_I_C_48_h

Genes (171): AGPAT1 AHDC1 ALDH9A1 AMIGO2 AMPD2 ANKRD17 AP1S1 AP2A1 ARFGEF2 ARL3 ARL6IP5 ARMCX3 ARRDC3 ATP1B1 ATXN10 BCOR BEX5 BMPR2 BRD4 BTG1 C2orf68 CACNA1H CCNG1 CMTM6 CNPY3 COA3 COL5A2 COPB1 DDAH1 DECR1 DENND2A DHRS2 DHRS7 DNAJC3 DNAJC7 DPH3 DSG2 E2F4 EGR1 EIF2S3 EIF4B EIF4G2 ENSA ENY2 ESD FBLL1 FH FOS FUCA1 GAD2 GFPT1 GNAI1 GNAQ GNAZ GNL3L GPC1 GPR173 GRSF1 GSTM3 HIGD2A HNRNPD HNRNPH2 HS2ST1 HSPA1B IDI1 IFT57 IREB2 ISCU ITM2B JUN KDM4B KHSRP KLC1 KLHDC10 KLHDC8B KPNA4 KPNA6 KTN1 LAPTM4B LRP3 LRRN2 LSM4 LUC7L3 MAP3K12 MAPK6 MAST3 MCRIP1 MED25 MICOS10 MLLT3 MOB1B MPC2 MT-ND4L NDUFB9 NDUFS1 NDUFV3 NFASC NPDC1 NR3C1 NRAS PARP6 PBDC1 PCDH1 PCED1A PDXK PEBP1 PHF10 PKM PLEKHA5 PLXNA2 PNPLA7 POGZ POLR2L PRAF2 PRNP PRPF8 PRR12 PRRC2A PSAP PTPRD PTPRF RAB11A RAB5A RBM15B RBM3 RGL2 RIC3 RSRP1 SAT1 SC5D SCARB1 SCCPDH SDC2 SDR39U1 SEC24D SECISBP2 SEM1 SEPHS2 SERPINF2 SH3GLB1 SLC43A1 SMAD5 SNX3 SORBS2 SOS2 SRP54 SRP72 SSRP1 ST6GAL1 ST6GALNAC5 STT3B SUPT6H TBL1XR1 TIMMDC1 TMEM183A TMEM59 TRIM8 TTC14 TUBGCP2 TXNDC11 UBA52 USP24 VDAC3 VPS13B VPS41 WASF2 WDFY3 WDR83OS XBP1 ZBED1 ZNF24
Column: media-2.xlsx-Sheet1-Endocrine_progenitors_MDA5_946T_-_Ctrl_vs_CVB3_24_h

Genes (872): AAGAB AASDHPPT ABCD3 ABHD16A ABL1 ABR ACAT1 ACE ACP2 ACTR10 ACTR1B ADAR ADGRG1 ADGRL1 AGAP1 AGPS AGRN AGT AHCY AHDC1 AIG1 AKT2 ALDH9A1 ALKBH5 AMACR AMFR AMPD2 ANAPC13 ANAPC5 ANGEL1 ANK2 ANKFY1 ANKH ANKLE2 ANKRD11 ANKRD13D ANKRD17 ANKRD52 ANKS1B AP1B1 AP1M1 AP2A1 AP3B1 AP3B2 APOOL ARF4 ARFGEF2 ARGLU1 ARHGEF7 ARID3B ARID5B ARL5B ARL6IP5 ARMCX3 ARNT2 ARRDC1 ARRDC3 ARRDC4 ARVCF ASAH1 ASPHD1 ATAD1 ATF6B ATG4B ATP1B1 ATP2A2 ATP2A3 ATP2B4 ATP5F1A ATP5F1D ATP5IF1 ATP5MC3 ATP6AP2 ATP8A1 ATP9A ATP9B AURKAIP1 B3GAT1 BACE1 BAG1 BAG6 BAZ2A BCAP31 BCL2L13 BCL9L BCR BEX5 BHLHE41 BIN1 BLOC1S1 BLOC1S2 BMI1 BRD3 BRPF3 BSG BSN BTG1 C1QL1 C1orf122 C21orf58 CACNA1D CACNA1H CACNA2D2 CADM4 CADPS CALB2 CALM1 CAND1 CAPZA2 CAPZB CARM1 CASP3 CASZ1 CBFA2T3 CBLN1 CCDC124 CCDC28B CCDC8 CCDC92 CCNG1 CCNG2 CCNI CCNL2 CCPG1 CD200 CDC16 CDC37 CDC42BPA CDC42BPB CDC42EP3 CDC42SE2 CDK16 CDK5RAP3 CDKAL1 CELF2 CELF3 CENPB CERT1 CFL1 CFL2 CFLAR CGGBP1 CHD3 CHD6 CHD9 CHMP5 CHPF CHPF2 CIC CIRBP CISD1 CKAP4 CLASRP CLCN7 CLDN7 CLK1 CLSTN1 CLSTN3 CLTB CMAS CMIP CMTM6 CMTM8 CNOT12 CNP CNPY3 COA3 COPS2 COPS5 COX6C CPD CPNE3 CPQ CREBZF CRMP1 CSRP1 CSTB CTSL CUL3 CUX1 CXXC4 CYB5A CYCS CYP51A1 CYRIB DACH1 DACH2 DCAF8 DCTN1 DDAH1 DDX17 DDX27 DEAF1 DEGS1 DENND2A DENND2B DHRS7 DHRSX DHX15 DHX36 DHX9 DIDO1 DIPK2A DISP3 DMTF1 DNAH14 DNAJA1 DNAJA2 DNAJC21 DNAJC3 DNTTIP2 DOK4 DPH3 DRAP1 DSG2 DUS1L DYNLRB1 DYNLT3 DYRK1A EDEM1 EGR1 EIF2AK2 EIF3J EIF4G3 EIF5B ELAPOR1 ELAVL4 ELF1 ELF2 ELF3 ELMO1 ELOB ENSA ENY2 EPB41L1 EPB41L3 EPCAM EPHX2 EPN1 EPS8L2 ERBB3 ERC1 ESD ESYT1 ETFA EVA1B EVI5 EVL EXOC5 EXOC6B FAM168A FAM234A FAR1 FARSA FASTK FAXDC2 FBRSL1 FBXL3 FEM1B FER FGF13 FGF14 FH FIBP FLCN FLYWCH2 FNTA FOXA2 FSTL5 FTL FXYD6 FYTTD1 FZR1 GAA GABRB3 GAD2 GAK GBA2 GCG GCN1 GDE1 GDF11 GDF15 GINM1 GIPC1 GLG1 GLIS3 GLYCTK GMFB GNAI1 GNAQ GNAZ GNB5 GNL3 GNL3L GOLGA3 GOLM2 GOSR2 GPC1 GPHN GPI GPR173 GPRASP1 GRIPAP1 GRN GSE1 GSPT2 GSTM3 GTF2A2 GTF3C3 GTPBP2 GTPBP6 GYG2 H2AJ HACD2 HADHB HBP1 HERC2 HERPUD1 HIGD1A HIGD2A HMGCS1 HNRNPH2 HNRNPK HNRNPUL1 HOOK1 HSBP1 HSPA1B HSPA2 HSPH1 HTRA1 HTT HUWE1 HYAL2 IARS2 ID2 IDI1 IDUA IER2 IFRD1 IFT57 IGF1R IGF2BP2 IGFBP5 INPPL1 INSIG1 INSM1 INTS3 IPO9 IQSEC1 IRGQ ITGAV ITM2C ITPK1 ITPR3 IVNS1ABP JAM3 JUN JUNB KALRN KCNH6 KCNJ3 KCNMA1 KCNT2 KDELR2 KDM1A KDM4B KDM4C KDM6A KHDRBS1 KHNYN KIAA0586 KIF12 KIF21A KIF3A KIF3C KIF5C KLF10 KLF6 KLHL15 KMT2E KPNA6 KRT18 KTN1 LAMP2 LAPTM4A LAPTM4B LARP4 LEMD2 LENG8 LEPROTL1 LGALS3BP LIN7C LLGL2 LMBRD1 LMNA LMX1A LRCH2 LRIG3 LRP1 LRP3 LRP5 LRPPRC LRRC42 LRRN2 LSM14B LUC7L3 LYSMD2 MAB21L4 MACROH2A1 MACROH2A2 MAML3 MAN2A2 MAP1LC3B MAP2K2 MAP2K4 MAP3K12 MAP3K13 MAPK10 MAPK1IP1L MAPK6 MAPK8IP1 MAPRE3 MARK2 MAST3 MAX MBOAT7 MCL1 MCRIP1 MDM2 MED10 MED12 MED13 METAP2 METTL9 MGRN1 MIB1 MICAL1 MICOS10 MIER1 MLLT6 MLST8 MMGT1 MMP15 MMP24OS MNX1 MOAP1 MOB1B MOGS MOSPD2 MPC2 MROH1 MSANTD4 MSMO1 MSN MTA1 MTCL2 MTFR1L MTPAP MVB12B MYH14 MYO18A NAA20 NAT14 NCAM1 NCS1 NCSTN NDUFAB1 NDUFAF8 NDUFS1 NDUFS4 NEDD8 NEURL1 NFASC NFAT5 NFKBIA NHERF1 NISCH NKTR NKX2-2 NLK NLRP2 NMD3 NME3 NOL4 NOL4L NOP53 NPDC1 NR1D1 NR2F1 NR2F6 NRAS NRXN1 NSMF NUCB2 NUFIP2 NUS1 NYNRIN OCLN ODC1 OFD1 OGA ORMDL1 PAFAH1B2 PARP6 PATJ PAWR PAX4 PAX6 PBDC1 PCBP4 PCDH1 PCDH17 PCED1A PCF11 PCGF3 PCNT PCNX2 PCSK1N PCSK2 PDCD4 PDE3B PDZD8 PHC1 PHF10 PHF12 PHF2 PIGS PITPNA PITPNM1 PJA1 PJA2 PKD2 PKN1 PLAA PLAGL1 PLCB4 PLEKHA1 PLEKHA5 PLEKHF2 PLPP5 PLXNA2 PLXNA3 PLXNB2 PMVK PNPLA2 PNPLA7 POGZ POLR2B POLR2H POR PPM1B PPP1R10 PPP1R15B PPP1R9A PPP2CA PPP2R2A PPP6C PPT1 PRDM4 PRKAA1 PRKACA PRPF3 PRPF40A PRR12 PRR14 PRRC2A PRRC2B PSD PSMB2 PSMB4 PSMC2 PSMD10 PSMD3 PTEN PTMS PTPN1 PTPRD PTPRK PTPRN PTPRS PTPRT PYGB QARS1 QDPR QRICH1 R3HDM4 RAB11A RAB11FIP3 RAB15 RAB18 RAB3GAP1 RAB4A RAB4B RAB5A RAB8A RABGAP1 RAD23A RALGDS RAVER1 RBBP7 RBL2 RBM23 RBM5 RBMX RC3H1 RCOR3 REEP2 RELL1 RFX6 RGL2 RGL3 RGMA RGS4 RIC3 RLIM RNF113A RNF115 RNF220 RNF5 RNF8 RNPS1 RPTOR RRAGD RRBP1 RSF1 RTN1 RTRAF RUNDC3A RUSF1 RXRA RYR1 S100A11 S100A13 S100A16 S100A6 SAMD12 SAR1B SAT1 SC5D SCAF1 SCARB1 SCARB2 SDC4 SDF4 SDHB SDR39U1 SEC24D SECISBP2 SEL1L SEM1 SEPTIN5 SERBP1 SERPINF2 SERPINI1 SERTAD2 SESN1 SESN3 SETD1B SF3B3 SFT2D2 SGCD SGPP2 SGSM3 SH3PXD2A SHB SHC1 SHTN1 SIAH1 SKIL SLAIN2 SLBP SLC16A12 SLC18A1 SLC22A17 SLC25A11 SLC25A3 SLC25A5 SLC26A11 SLC29A4 SLC35B1 SLC35H1 SLC38A10 SLC38A2 SLC43A1 SLC44A2 SLC6A6 SLC7A1 SLCO3A1 SLITRK1 SMAD3 SMAD5 SMAP2 SMARCA5 SMIM7 SNRPN SNX13 SNX14 SNX19 SNX3 SNX4 SOAT1 SORBS2 SOS2 SPEN SPIRE2 SPPL2A SPPL2B SPTBN1 SPTSSB SPTY2D1 SRA1 SRCAP SREBF2 SRP19 SRP54 SRP72 SRSF5 SSU72 ST18 STAT3 STK39 STOML2 STRN4 STT3A STT3B SUCO SUGP2 SUGT1 SURF4 SV2A SYNJ2 SYP SYT13 SYT17 SYT4 TACC2 TAF13 TAF7 TAOK2 TAPBP TARBP1 TASOR TBL1X TCEAL9 TCN2 TDRP TEAD1 TENM1 TENT5A TESK1 THOC7 TIPRL TLE1 TM7SF2 TMBIM1 TMED7 TMEM130 TMEM147 TMEM175 TMEM181 TMEM183A TMEM219 TMEM54 TMEM59 TMOD2 TMPRSS6 TNIK TNKS TNRC6B TOB1 TOLLIP TOMM5 TOMM7 TOMM70 TOR1A TP53INP1 TPD52 TPD52L2 TPGS1 TRAPPC5 TRIM27 TRIM8 TRIO TRRAP TSC22D1 TSG101 TSHZ1 TSHZ2 TSPYL1 TSPYL4 TSTD1 TTC14 TTC17 TTC7B TTYH3 TUBGCP2 TUBGCP6 TXNDC17 TXNIP TXNRD1 UBA52 UBAP2L UBE2B UBE2O UBE2Q2 UBE2QL1 UBE2V1 UBE3A UBXN1 UCHL1 UCP2 UGDH UHMK1 UNC119B UNC50 UNC5A UQCRB USF2 USO1 USP14 USP48 UTP23 VAC14 VAMP8 VAPB VEZF1 VGF VMA22 VMP1 VPS13B VPS25 VPS39 VPS52 VPS54 VWA1 VWA5B2 WASHC4 WBP1 WDR13 WDR59 WNT4 XIAP XKR6 XPR1 YIPF4 YPEL2 YTHDF2 YTHDF3 YWHAG ZBED1 ZBTB10 ZBTB2 ZBTB33 ZDHHC20 ZFP36 ZFP36L2 ZFR ZMAT2 ZMYND8 ZNF121 ZNF146 ZNF24 ZNF362 ZNF428 ZNF592 ZNF618 ZNF625 ZNF644 ZNF664 ZNHIT1 ZSWIM8
Column: media-2.xlsx-Sheet1-Endocrine_progenitors_MDA5_946T_-_Ctrl_vs_CVB3_48_h

Paper: PMC12776413 (part 4 of 14)
